Gene lists read by software from the paper's tables and supplementary files (Rummagene). Names were converted to human gene symbols, whatever the organism studied; row order is not kept.

Genes (6): MAP2 MYOD1 MYOG PAX3 PAX7 TBX6
Column: ijms-23-05108.nxml--Primary_Antibody_Name
Caption: according to the manufacturer’s protocol. The primer sequences used for qRT-PCR are listed in **Table 2**  Primers used for qRT-PCR experimentsGAPDHOCT4NANOGBrachyuryMSGN1TBX6PAX3PAX7MYODMYOG

Paper: PMC9103168
